Gene lists read by software from the paper's tables and supplementary files (Rummagene). Names were converted to human gene symbols, whatever the organism studied; row order is not kept.

Genes (1400): AAAS, AAGAB, AAK1, AARS1, AATF, ABCB1, ABCB8, ABCC5, ABCF2, ABL1, ABL2, ABT1, ACAA1, ACACB, ACAD9, ACAP2, ACIN1, ACO1, ACP2, ACSS1, ACTA2, ACTN1, ACTN4, ACTR1A, ACTR1B, ADAM15, ADAR, ADD1, ADIPOR2, ADNP, AFAP1, AFAP1L2, AFF1, AFG3L2, AGFG1, AGGF1, AGPAT4, AHCYL2, AHNAK, AIRIM, AKIRIN2, AKR1B1, AKT3, ALAS1, ALDH4A1, AMOTL2, AMPD2, AMZ2, ANGPTL2, ANKRD10, ANKRD11, ANKRD17, ANKRD23, ANKRD40, ANKS1A, ANKS3, ANO10, ANO8, ANP32E, AOPEP, AP1B1, AP1G2, AP1M1, AP2A2, AP2B1, AP2M1, AP3M1, AP4B1, APBB2, APEX1, APMAP, APPL1, ARAP1, ARAP3, ARFGAP2, ARGLU1, ARHGAP12, ARHGAP23, ARHGAP35, ARHGAP5, ARHGEF10L, ARHGEF11, ARHGEF12, ARHGEF15, ARHGEF18, ARHGEF3, ARHGEF40, ARID5B, ARL1, ARL2, ARL6IP4, ARLN, ARMH3, ARNT, ARRDC2, ARRDC4, ASB2, ASB6, ASCC2, ASPH, ASXL1, ATF1, ATL2, ATP13A2, ATP1B2, ATP2B4, ATP5PO, ATP9B, ATRAID, ATXN1L, ATXN7L3, ATXN7L3B, AVL9, AXIN1, AXL, AZIN1, BACH1, BAG3, BAHD1, BAZ1B, BCAM, BCL2L13, BCL6, BCL9L, BDP1, BEND7, BICRA, BLTP1, BMF, BMPR2, BNIP3, BNIP3L, BOD1, BRMS1, BTBD1, BTBD2, BTN3A3, C19orf12, C1R, C1S, C1orf162, C2CD2, C6orf62, CAB39, CAB39L, CACNA1C, CACYBP, CAD, CALCOCO1, CALCOCO2, CALM1, CALM3, CALU, CAMK2G, CAMKK1, CAMTA1, CAMTA2, CANT1, CANX, CAPN1, CAPN10, CAPZB, CARHSP1, CASP3, CAV2, CAVIN1, CBL, CBLB, CBR3, CBX1, CBX7, CCAR2, CCDC107, CCDC6, CCDC61, CCDC85C, CCDC86, CCDC88A, CCDC90B, CCDC91, CCND2, CCND3, CCPG1, CCSER2, CCT6A, CCT7, CD9, CDC123, CDC27, CDC34, CDC42BPA, CDC42EP1, CDC50A, CDH5, CDK13, CDK9, CDKN1B, CDR2L, CDV3, CEBPG, CEBPZ, CEP131, CEP164, CEP70, CERK, CERS5, CERS6, CFL2, CHD2, CHD4, CHD6, CHD9, CHFR, CHMP2B, CHMP4A, CHMP7, CHP1, CHPF, CHRD, CHST10, CHSY1, CIRBP, CITED2, CLASP1, CLCN6, CLIC4, CLMP, CLN6, CLPTM1, CLTB, CNOT1, CNOT12, CNP, CNPPD1, CNRIP1, CNTNAP1, COA5, COASY, COG3, COG7, COG8, COL1A2, COL3A1, COL5A2, COMMD10, COPS7A, COQ6, COQ8A, CORO1C, COX7A2L, CPED1, CPNE3, CPSF6, CPT1A, CREB3L2, CREBZF, CRK, CRKL, CRTAP, CRTC3, CRY1, CRY2, CSDE1, CSNK1G3, CSNK2A1, CSNK2A2, CSPG4, CTBP2, CTC1, CTDP1, CTDSP1, CTIF, CTNNA1, CTNNB1, CTNND1, CTSD, CTTN, CUEDC1, CUL4A, CUL5, CUX1, CWC22, CXXC1, CYTH1, CYTH3, DAB2, DAB2IP, DAZAP1, DAZAP2, DBN1, DCAF6, DCAF8, DCHS1, DCTN5, DCUN1D4, DDIT4, DDOST, DDR2, DDX1, DDX17, DDX18, DDX21, DDX24, DDX42, DDX47, DDX56, DEGS1, DEK, DENND2B, DENND4B, DENND4C, DENND5A, DES, DGCR8, DGLUCY, DGUOK, DHRS3, DHX35, DHX37, DHX38, DICER1, DIDO1, DIP2C, DIS3, DLC1, DLG1, DLG4, DLST, DMAC1, DMAP1, DNAJC30, DNAJC5, DNM2, DOCK9, DOHH, DOK4, DOT1L, DPAGT1, DPP8, DPYD, DPYSL3, DRG2, DST, DTX3L, DUSP12, DUSP16, DUSP3, DUSP5, DYNC1LI2, DYRK1A, DZIP1, E4F1, ECE1, ECH1, ECHDC1, ECHS1, EEF1D, EEF2, EFR3A, EGFL7, EGFR, EHD2, EHMT1, EIF2AK2, EIF2B5, EIF3B, EIF3G, EIF3L, EIF4A1, EIF4A2, EIF4EBP2, EIF4ENIF1, EIF4G1, EIF5A, EIF5B, ELAVL1, ELP1, ELP2, EME2, EML1, EML4, EMP1, EMX2, EPAS1, EPB41, EPB41L4A, EPDR1, EPHB4, EPN2, ERBB2, ESAM, ESF1, ETV6, EVA1B, EVA1C, EXD2, EXOC7, EXOSC8, EXT1, EXTL3, FAF2, FAM13A, FAM168A, FAM20B, FAM219A, FAM220A, FAM53B, FAM8A1, FASTKD4, FBN1, FBXL20, FBXL7, FBXO42, FBXO46, FCHO2, FECH, FEM1B, FGFR1, FHIP1B, FHIP2A, FMNL2, FOSL2, FOXK2, FOXP4, FRMD8, FRS2, FSTL1, FSTL3, FTO, FUS, FYRD1, FZD6, G3BP1, G6PC3, GABARAPL1, GANAB, GAPDH, GARS1, GATA2, GATA6, GATAD2B, GATC, GATD1, GBF1, GBP2, GDE1, GET4, GFER, GFPT1, GGT5, GGT7, GID8, GIGYF2, GIMAP6, GIMAP7, GLIS2, GLS, GLT8D1, GNAQ, GNG11, GNPDA1, GOLGA1, GOLGA2, GOLGA4, GOLGA5, GOLGA7, GOLIM4, GORAB, GOT2, GPATCH2L, GPN1, GPR107, GPR161, GPRC5B, GRINA, GSTA4, GSTP1, GTF2A1, GTF2H1, GTF3C5, GTPBP4, GYS1, GZF1, H1-10, H2AJ, HACD2, HDAC10, HDAC4, HECA, HECTD1, HEG1, HERC1, HERC2, HIC1, HIF1AN, HIGD1B, HIKESHI, HINT3, HIPK1, HMBOX1, HMGB1, HNRNPA3, HNRNPC, HNRNPH3, HNRNPK, HNRNPUL1, HOMER3, HPF1, HPS3, HRAS, HSBP1, HSP90AA1, HSP90B1, HSPA13, HSPA8, HSPA9, HSPD1, HTT, HYOU1, ICAM1, IER2, IER5, IFFO1, IFT54, IGF1, IGFBP4, IK, IL17RD, INPPL1, INTS8, IPO5, IQSEC1, IRF2, IRF2BP1, IRS1, ISLR, ISOC2, IST1, ITGA3, ITGB1, ITGB4, ITPK1, ITPKB, ITPRIP, IVNS1ABP, JADE2, JAG2, JAK1, JMJD4, JUND, KAT2B, KAT8, KATNB1, KCNB1, KCTD12, KCTD15, KCTD2, KDM1A, KDM3B, KDM4B, KDM7A, KDR, KHSRP, KIAA0232, KIDINS220, KIF13A, KIF5B, KIFAP3, KIFBP, KIRREL1, KLF3, KLF6, KLF7, KLHL21, KLHL36, KLHL42, KMT2D, KPNA6, KTN1, LAMA2, LAMTOR4, LANCL1, LAPTM4A, LAPTM5, LARP4B, LATS2, LDB2, LDLR, LEMD2, LEPROT, LHFPL2, LIMK2, LIMS1, LMAN1, LMBR1, LMBRD1, LMNA, LMO2, LPCAT4, LPGAT1, LPIN1, LPP, LRCH1, LRP1, LRP3, LRRC14, LRRC8A, LRRFIP1, LSM10, LSM14A, LTBP3, LZTR1, LZTS2, MACO1, MAD1L1, MADD, MAGEF1, MAK16, MAML1, MAML3, MAN2A2, MAP1S, MAP3K12, MAP3K14, MAP3K20, MAP3K6, MAP6, MAPK14, MAPK8IP3, MAPRE2, MAPRE3, MARCHF7, MARCKS, MARK3, MAT2A, MBD3, MCAM, MCL1, MCM7, MDH2, MEAF6, MED13L, MED22, MEF2D, METTL14, METTL22, METTL3, MFF, MFHAS1, MFN2, MFSD6, MGAT1, MGAT5, MIA3, MIB1, MITF, MKLN1, MLEC, MLX, MLXIP, MMAB, MMADHC, MMEL1, MMRN2, MOB3A, MON2, MORC2, MPDU1, MPHOSPH10, MPI, MPZL1, MRAS, MRPL10, MRPL14, MRPL28, MRPL38, MRPS18C, MRPS25, MRPS27, MRTO4, MTA3, MTCH1, MTCL2, MTIF3, MTMR10, MTMR11, MTSS2, MTURN, MUS81, MUTYH, MXI1, MYBBP1A, MYH10, MYH11, MYL12B, MYLIP, MYLK, MYO18A, MYO19, MYO1D, N4BP1, N4BP2L1, N4BP2L2, NAA16, NACA, NACC1, NACC2, NAGK, NANS, NAP1L4, NAPB, NARS1, NASP, NBEA, NBR1, NCAPH2, NCBP2, NCBP2AS2, NCK2, NCKAP1, NCKAP5L, NCOA1, NCOA3, NDFIP1, NDST1, NDST2, NDUFA8, NDUFAF2, NDUFB1, NDUFB7, NDUFS1, NDUFS4, NDUFS7, NEDD1, NEK7, NEK9, NEMP1, NENF, NEO1, NES, NEURL4, NF2, NFAT5, NFATC1, NFATC3, NFATC4, NFE2L1, NFKBIA, NFU1, NGDN, NIBAN2, NLGN2, NLRC5, NOAZFP, NOL10, NOP9, NOTCH3, NPLOC4, NPNT, NR4A1, NRF1, NSD1, NSMCE1, NSMF, NT5C2, NTN4, NUB1, NUCLEOLIN, NUDC, NUDCD1, NUP205, NUP62, NUP88, NUP93, NXF1, OAT, OAZ1, OGDH, OGFOD3, OSTM1, OXSR1, P3H1, P3H4, PAFAH1B1, PAFAH1B2, PALLD, PANK4, PARD3, PARP9, PARVA, PATZ1, PBRM1, PBX1, PBXIP1, PCDH7, PCED1A, PCNT, PDCD4, PDCD6, PDE6D, PDGFRB, PDHB, PDIA3, PDIA5, PDLIM7, PDXDC1, PEAR1, PELI1, PELI3, PELP1, PEMT, PEX10, PEX19, PGLS, PGM3, PGR, PHC2, PHC3, PHETA2, PHF20, PHF20L1, PHLDB1, PI4KA, PIAS4, PICALM, PIGT, PIH1D1, PIK3C2A, PIK3IP1, PIK3R1, PINX1, PIP4K2B, PIP5K1C, PISD, PITPNM2, PKD1, PKD2, PKN1, PKN2, PLA2G12A, PLAUR, PLBD1, PLCG1, PLEKHA2, PLEKHM2, PLIN4, PLPPR2, PLRG1, PLXND1, PML, PMPCA, PNISR, PNKP, PNMA1, PNN, POLDIP3, POLL, POLR1G, POLR2A, POLR2B, POLR2L, POLR3D, POLR3E, POMGNT1, POMGNT2, PPAN, PPHLN1, PPIC, PPIG, PPM1A, PPM1F, PPM1G, PPP1R12B, PPP1R2, PPP1R37, PPP2R5C, PPTC7, PRCP, PRDM2, PREP, PRKAR1A, PRKCD, PRKCSH, PRKD1, PRNP, PRP4K, PRPF19, PRRC1, PSEN2, PSIP1, PSMA4, PSMB1, PSMB10, PSMB3, PSMB6, PSMD13, PSMD3, PSMD4, PSMD9, PSME2, PSME4, PSMF1, PTAR1, PTBP1, PTBP2, PTBP3, PTDSS2, PTEN, PTK2, PTPN14, PTPN21, PTPRA, PTPRS, PUM1, PURB, PVR, PWWP3A, PYCR2, PYGL, QSOX1, R3HCC1L, R3HDM2, R3HDM4, RAB1B, RAB21, RAB22A, RAB31, RAB5A, RABGGTA, RABL6, RAD21, RAD23B, RAI1, RAI14, RALGAPA2, RAMP2, RANGAP1, RARG, RASA2, RASSF8, RAVER1, RBFA, RBM28, RBM5, RC3H2, RCOR1, REC8, REEP5, RELL2, REPS1, RERE, RETREG2, REXO1, RFC1, RFNG, RGMA, RGP1, RHBDD3, RHOA, RHOT2, RIC8A, RILPL1, RIMKLB, RIOK2, RIOK3, RNASE4, RNF122, RNF123, RNF126, RNF149, RNF150, RNF20, RNF220, ROGDI, RPL15, RPN1, RPRD2, RPS12, RPS16, RPS17, RPS6KA2, RPS6KA4, RPS6KB1, RPS6KB2, RPTOR, RRAS, RRN3, RRP1, RSRP1, RUVBL2, S100PBP, SAMHD1, SARNP, SBF2, SBNO2, SCAF1, SCAF11, SCAF4, SCAMP4, SCARF1, SCLY, SCRN1, SDF4, SEC22C, SEC31A, SEC61A1, SECISBP2L, SEL1L, SELENOI, SELENOP, SENP2, SEPTIN11, SEPTIN2, SEPTIN4, SERBP1, SERINC1, SERPINB6, SERPINH1, SETD1B, SETD5, SETD6, SETX, SF3A1, SF3B1, SGMS1, SGPL1, SGSM2, SH2B1, SH3BP2, SH3BP4, SH3BP5, SH3GL1, SH3GLB1, SH3PXD2A, SHARPIN, SHKBP1, SIK2, SIK3, SIN3B, SIX5, SKI, SLC15A4, SLC25A12, SLC25A26, SLC25A29, SLC25A42, SLC25A46, SLC30A5, SLC30A6, SLC35A4, SLC35B2, SLC35F6, SLC39A1, SLC39A14, SLC48A1, SLC4A2, SLC66A1, SLC66A2, SLC71A1, SLC7A8, SLC8A1, SLC8B1, SLU7, SMAD4, SMAD5, SMG1, SMG7, SMIM20, SMNDC1, SMPD1, SMTN, SMU1, SMURF1, SND1, SNF8, SNN, SNRNP200, SNRNP27, SNRPA1, SNTB2, SNX21, SNX33, SNX6, SNX7, SNX9, SOCS5, SON, SORBS3, SOS1, SOS2, SOX13, SPATA2, SPEG, SPICE1, SPNS1, SPPL2B, SPPL3, SPRED2, SPTBN1, SQSTM1, SREBF2, SRF, SRGAP2, SRP14, SRRM2, SRSF10, SRSF5, SRSF6, SRSF8, SRSF9, SSBP2, SSU72, STARD13, STARD7, STARD9, STAT3, STAU1, STIM1, STK11, STK25, STK38L, STK4, STK40, STRN4, STT3A, STX16, STXBP3, SUCLG2, SUFU, SUMO3, SUN1, SUN2, SUPT20H, SUPT6H, SURF2, SURF4, SVIL, SYNGR2, SYNRG, SYVN1, SZRD1, TACC1, TADA2B, TADA3, TAF10, TAF4, TAF7, TAOK1, TAPT1, TARS1, TATDN2, TAX1BP3, TBC1D10A, TBC1D10B, TBC1D13, TBC1D14, TBC1D15, TBC1D8, TBL3, TBX3, TCERG1, TCF25, TCHP, TCOF1, TDP2, TDRP, TEAD1, TEAD3, TECPR1, TEF, TEK, TENT2, TESK1, TEX10, TFEB, TFG, TGFB1I1, TGFBR3, TGOLN2, THAP4, THAP7, THUMPD1, TIA1, TICAM1, TIMM13, TIMP3, TLCD5, TLE5, TLN1, TM9SF1, TM9SF3, TM9SF4, TMA16, TMED10, TMED2, TMED4, TMED8, TMEM109, TMEM123, TMEM126B, TMEM127, TMEM128, TMEM147, TMEM150A, TMEM181, TMEM186, TMEM200B, TMEM248, TMEM254, TMEM259, TMEM42, TMEM43, TMEM70, TMUB2, TMX1, TNFRSF10B, TNFRSF14, TNFRSF1A, TNFRSF1B, TNFSF12, TNIP1, TNKS, TNKS2, TNPO1, TNPO3, TNRC6A, TNS1, TNS2, TOLLIP, TOMM22, TOMM70, TOPBP1, TOPORS, TOR1AIP1, TP53BP1, TP53BP2, TP53I11, TPCN1, TPD52L2, TPP2, TPRG1L, TRAF5, TRAM2, TRAPPC6B, TRAPPC9, TREH, TRIM3, TRIM45, TRIM5, TRIO, TRMT2A, TRPC1, TRPM7, TSPAN13, TSPAN17, TSPAN18, TSPYL1, TSR1, TTL, TTYH3, TUBA1B, TUSC3, TWF2, TXNL1, TYW3, U2AF2, UBAC1, UBALD2, UBAP1, UBAP2, UBE2K, UBE2O, UBE2Z, UBE3C, UBL3, UBN1, UBOX5, UBR1, UBR2, UBTD2, UBTF, UBXN7, UGP2, ULK1, UNC119B, UNC50, UNK, UNKL, USP16, USP19, USP20, USP28, UTP18, UTP20, UTRN, VAMP3, VAMP4, VASN, VAT1, VCAN, VCL, VEZT, VHL, VIM, VKORC1, VPS13B, VPS13C, VPS26A, VPS35L, VPS36, WASHC4, WDFY1, WDR1, WDR19, WDR26, WDR47, WDR48, WDR6, WDR82, WIPF1, WLS, WNK1, WTAP, XAB2, XPO1, XRCC6, XXYLT1, YAF2, YES1, YIF1B, YIPF5, YJU2, YJU2B, YLPM1, YWHAB, YWHAG, ZBED5, ZBTB20, ZBTB35, ZBTB4, ZBTB40, ZBTB46, ZC3H11A, ZC3H7A, ZCCHC17, ZCCHC3, ZDHHC3, ZDHHC4, ZDHHC5, ZDHHC7, ZDHHC8, ZER1, ZFAND5, ZFC3H1, ZFP90, ZFR, ZFTRAF1, ZFYVE1, ZHX2, ZHX3, ZKSCAN1, ZMIZ1, ZNF106, ZNF207, ZNF219, ZNF224, ZNF24, ZNF263, ZNF280D, ZNF292, ZNF3, ZNF317, ZNF326, ZNF335, ZNF354C, ZNF358, ZNF362, ZNF397, ZNF446, ZNF507, ZNF516, ZNF524, ZNF580, ZNF598, ZNF609, ZNF618, ZNF641, ZNF664, ZNF7, ZNF768, ZNF777, ZNF787, ZNF791, ZNF853, ZNFX1, ZSCAN30, ZSWIM8, ZYG11B, ZYX, ZZEF1
Column: 41467_2020_20087_MOESM11_ESM.xlsx-Supplementary_Data_8B-MohammadiVg_UTERUS
Caption: S-LDSC. We determined that the non-coding annotations retained the bulk of the overall signals (**8**)  Supplementary Dataset 8

Genes (1401): AAGAB, AATF, ABCB8, ABCC1, ABL1, ABLIM1, ABT1, ABTB1, ACAA1, ACACB, ACD, ACIN1, ACKR1, ACLY, ACO2, ACSL3, ACTG1, ACTN4, ACTR1A, ACTR2, ACTR3, ACTR5, ACVR1, ACVR1B, ADCY7, ADD1, ADGRA2, ADGRG1, ADIPOR2, ADNP, ADPGK, AFF1, AFG3L2, AGGF1, AGO2, AGPAT3, AHCYL2, AHNAK, AHSA1, AKAP1, AKAP12, AKAP8, AKIRIN1, AKIRIN2, AKNA, AKR1A1, AKT1, AKT2, ALDH1A1, ALKBH3, ALKBH5, AMPD2, AMY2B, AMZ2, ANAPC2, ANGPTL2, ANGPTL4, ANKFY1, ANKH, ANKRD11, ANKRD23, ANKRD27, ANKS1A, ANKS3, ANO10, ANP32E, ANTXR2, AP1G1, AP1G2, AP2B1, AP3D1, AP3M1, APEX1, APH1A, APOL1, APPL1, ARAP3, ARF3, ARGLU1, ARHGAP23, ARHGAP35, ARHGAP5, ARHGEF11, ARHGEF26, ARHGEF3, ARID4A, ARL2, ARL4D, ARL6IP5, ARLN, ARPIN, ARPP19, ARRB2, ARRDC1, ASAP2, ASAP3, ASB8, ASCC2, ASPSCR1, ATG101, ATG13, ATG2B, ATG9A, ATOH8, ATP11B, ATP5MJ, ATP5PO, ATP6V1E1, ATP8B2, ATR, ATXN7, ATXN7L3, ATXN7L3B, AXIN1, B4GALT3, BACE1, BAD, BAG3, BAIAP2L1, BANP, BBS1, BCAM, BCAP29, BCL2L12, BCL2L13, BCL2L2, BCL6, BCL9L, BFAR, BHLHE40, BICRA, BIRC6, BLOC1S4, BMP1, BNIP3L, BNIPL, BPNT2, BRD1, BRD4, BRD8, BRF1, BRMS1, BSCL2, BSDC1, BUB3, C19orf12, C1QA, C1R, C1S, C1orf21, C5orf22, CAB39, CACNA1H, CACYBP, CAD, CADM3, CALCOCO1, CALM3, CALU, CAMKK1, CAMKK2, CAND1, CANX, CAPRIN2, CAPZA2, CAPZB, CARD14, CARD8, CASKIN2, CASP3, CAV1, CAVIN1, CBX7, CC2D1A, CCAR2, CCDC107, CCDC124, CCDC159, CCDC25, CCDC9, CCDC97, CCND1, CCPG1, CCSER2, CCT6A, CCT7, CD164, CD276, CD44, CD47, CD93, CDC123, CDC34, CDC37L1, CDC42BPG, CDC42SE1, CDC50A, CDH1, CDIP1, CDK13, CDK19, CDK5RAP3, CDK9, CDKN1B, CERS5, CFDP1, CHD2, CHD4, CHD6, CHFR, CHMP3, CHP1, CHPF, CHRD, CHST15, CIC, CIRBP, CLASP1, CLCC1, CLCN3, CLDN15, CLEC3B, CLIC4, CLIP1, CLIP2, CLK1, CLPTM1, CMC2, CMPK1, CMTM6, CMTR2, CNN3, CNOT1, CNOT3, CNOT7, CNP, CNST, CNTROB, COASY, COG4, COL14A1, COL17A1, COL1A2, COL3A1, COL5A2, COL7A1, COMMD2, COMMD7, COPE, COPS7A, COPS7B, CORO1C, CORO2A, COTL1, CPNE3, CPSF2, CPSF4, CREBZF, CRKL, CRMP1, CRTC2, CRY2, CRYBG2, CSDE1, CSNK1A1, CSNK1E, CSNK1G3, CSNK2A2, CSPG4, CSRNP1, CTC1, CTDP1, CTDSP1, CTIF, CTNND1, CTTN, CTTNBP2NL, CTU2, CUEDC2, CUL7, CUX1, CWC22, CX3CL1, CXXC1, CYFIP1, CYP51A1, CYYR1, DAB2, DAB2IP, DAD1, DAG1, DAZAP2, DCAF11, DCAF12, DCAF8, DDR2, DDRGK1, DDX17, DDX18, DDX19A, DDX27, DDX42, DDX56, DEGS1, DEK, DELE1, DENND11, DENND2A, DENND2B, DENND4C, DENND6A, DGCR8, DGLUCY, DGUOK, DHDDS, DHRS3, DHX37, DIABLO, DICER1, DIMT1, DIS3, DIS3L, DLG1, DLG4, DLGAP4, DLST, DNAJA1, DNAJA3, DNAJB1, DNAJB5, DNAJC10, DNAJC11, DNAJC5, DNM2, DOCK1, DOCK9, DPCD, DPP3, DPP8, DPYSL3, DSE, DSP, DSTYK, DTX3, DUSP1, DUSP3, DVL2, DYNC1LI2, DZIP1, ECE1, ECH1, ECHS1, EEA1, EEF1D, EEF2, EEF2K, EFEMP1, EFEMP2, EFHD2, EFL1, EFNA3, EGFR, EHBP1L1, EHD2, EHD4, EHMT1, EI24, EIF2B1, EIF2B2, EIF3G, EIF3L, EIF4A1, EIF4ENIF1, EIF5A, EIF5B, EIPR1, ELF3, ELK3, ELL, ELN, ELOA, ELP1, EME2, EMSY, ENDOD1, ENG, ENTR1, EP400, EPAS1, EPHB3, EPHB4, EPHX1, EPM2AIP1, ERBB2, ERBB3, ERLIN1, ERN1, ESF1, ESR1, ESRP1, ESYT2, ETFB, EVA1C, EVI5L, EVPL, EXD2, EXOC4, EXOSC8, EXTL2, EZH1, FAAP100, FAF2, FAM110C, FAM120A, FAM120AOS, FAM135A, FAM13B, FAM162A, FAM219A, FAM220A, FANCL, FAR1, FARP1, FASTK, FBN1, FBXO21, FBXO31, FBXO34, FBXO44, FBXO46, FECH, FEM1B, FGFR1, FGFR2, FHIP2A, FHIP2B, FIG4, FKBP10, FKBP5, FLNC, FLOT2, FMNL2, FNBP1, FNBP4, FOSL2, FOXJ2, FOXJ3, FOXK2, FSTL1, FUS, FYN, FZR1, G3BP1, GALNT2, GAN, GANAB, GAPDH, GARS1, GAS2L1, GATA2, GATAD2B, GATD1, GBA2, GBF1, GCDH, GFER, GFPT1, GGCT, GGCX, GGT5, GID8, GIGYF2, GIPC1, GIT2, GJB3, GLE1, GLG1, GLRX, GLRX3, GLTP, GLYR1, GNG11, GNL3, GNS, GOLGA2, GOLGA3, GOLGA7, GOLGB1, GOLIM4, GON4L, GPAT3, GPATCH1, GPBP1L1, GPCPD1, GPR157, GPR87, GRB10, GRN, GSE1, GSN, GSTO1, GSTP1, GTF2A1, GTF2IRD1, GTF3A, GTF3C2, GTPBP4, GUCY1B1, GUK1, GYS1, H1-10, H2AZ2, HACL2, HADHA, HBEGF, HBP1, HCFC1R1, HDAC10, HDAC5, HDGFL2, HDLBP, HEATR5B, HECA, HECTD1, HECTD3, HELZ, HERC1, HEXB, HEXD, HEXIM1, HEYL, HGS, HIKESHI, HINT1, HIPK1, HMG20A, HMG20B, HMGN3, HNRNPA1, HNRNPA2B1, HNRNPA3, HNRNPH1, HNRNPH3, HNRNPK, HNRNPM, HNRNPUL1, HOXA9, HR, HS1BP3, HSBP1L1, HSD17B4, HSDL1, HSDL2, HSP90B1, HSPA8, HSPA9, HSPD1, HYI, HYOU1, ICAM1, ID3, IER2, IER5, IFNGR2, IGSF8, IL17D, IL17RC, ILF3, ILK, IMP4, INPPL1, INSR, INTS3, INTS8, IPO4, IPO8, IRF2BP1, IRF3, ISLR, ISOC2, ITGA2, ITGA3, ITGB1, ITGB4, JAG1, JAK1, JMJD1C, JUP, KANK2, KANSL2, KAT2B, KATNAL1, KATNB1, KBTBD2, KCNMB1, KCTD12, KCTD15, KCTD2, KDM3A, KDM5B, KDM7A, KEAP1, KHSRP, KIF5B, KIFBP, KIFC3, KLF6, KLHL29, KLHL42, KMT2B, KPNA6, KTN1, KXD1, LAD1, LAMA3, LAMTOR4, LAP3, LAPTM4A, LAPTM5, LASP1, LATS2, LBR, LEMD2, LENG8, LEPROT, LETMD1, LHFPL2, LIMK2, LMAN1, LMBR1, LMNA, LMO2, LMO7, LMTK2, LNPEP, LPCAT1, LPIN2, LPP, LRP1, LRP3, LRPPRC, LRRC32, LRRC8A, LRRFIP1, LRRFIP2, LSM10, LTBP3, LUC7L, LUC7L2, LZTS2, M6PR, MADD, MAK16, MAML1, MAML2, MAN1A1, MAN2A2, MAP1S, MAP2K2, MAP2K4, MAP3K1, MAP3K14, MAP3K7, MAP7D1, MAPK1, MAPK14, MAPK8IP3, MARK2, MAU2, MAX, MBD2, MBD3, MBTPS1, MCAM, MCL1, MCM7, MCMBP, MDH2, MDM4, MDN1, MED1, MED13L, MED22, MED29, MEF2D, METTL13, MFSD1, MGAT1, MGME1, MICAL2, MICU1, MICU2, MIDEAS, MIIP, MIOS, MITF, MMADHC, MMRN2, MOAP1, MOB2, MOB3C, MON2, MORC2, MPC2, MPDU1, MPHOSPH10, MPI, MRPL12, MRPL20, MRPL28, MRPL30, MRPL38, MRPL4, MRPL51, MRPL52, MRPL58, MRPS21, MRPS27, MRPS34, MRTO4, MSMO1, MSRB3, MSX1, MTCH1, MTMR2, MTRR, MTUS1, MTX3, MUS81, MXD1, MXD4, MXI1, MYBBP1A, MYH10, MYH11, MYH9, MYL12B, MYLIP, MYLK, MYO1C, MYO1D, MYO9B, N4BP1, N4BP2L1, N4BP2L2, NAA38, NAA50, NACA, NACC1, NAGPA, NANS, NAP1L4, NARS1, NAT10, NAT9, NCAPD2, NCAPH2, NCK2, NCKAP1, NCOR2, NDFIP1, NDST2, NDUFA8, NDUFB1, NDUFB4, NDUFB7, NDUFS2, NDUFS4, NDUFS7, NECTIN1, NECTIN4, NENF, NEO1, NES, NF1, NFAT5, NFATC4, NFE2L1, NFKBIA, NFYC, NGDN, NHERF1, NHLRC2, NIBAN2, NID1, NINJ1, NKTR, NLRX1, NMI, NOAZFP, NOC2L, NOL11, NOL6, NOLC1, NOM1, NOP14, NOTCH3, NR1D1, NR2C2, NR3C1, NR4A1, NRDC, NRF1, NSD1, NSMAF, NSRP1, NUCB1, NUCLEOLIN, NUDT5, NUMB, NUP43, NUP62, NUP98, NXF1, OAT, OAZ1, ODR4, OPA1, OPTN, OS9, OSBPL2, OSBPL7, OSMR, OXSR1, PABIR1, PALLD, PAN3, PANK4, PARL, PARP1, PAWR, PBX1, PBXIP1, PCED1A, PCMT1, PCNT, PDCD11, PDCD4, PDCD6, PDCD6IP, PDE6D, PDIA3, PDLIM2, PDLIM7, PDXDC1, PEAR1, PEDS1, PELI1, PER3, PEX14, PFKM, PGAP2, PGAP3, PGM1, PHB1, PHC2, PHC3, PHF11, PHF2, PHLDA1, PHLDA3, PHLDB1, PHRF1, PI4KA, PIAS4, PIH1D1, PIM1, PIP4K2B, PIP5K1C, PISD, PITHD1, PITPNM2, PJA2, PKD1, PKD2, PKN1, PKP4, PLAUR, PLCB3, PLCG1, PLEKHA5, PLEKHA7, PLEKHG2, PLEKHH3, PLEKHM2, PLEKHN1, PLRG1, PLXNB1, PML, PMP22, PMPCA, PMVK, PNISR, PNMA1, PNN, PNPLA2, PNPLA6, POLDIP2, POLDIP3, POLR1G, POLR2B, POLR3D, PPIA, PPID, PPIG, PPIL2, PPL, PPM1F, PPP1R12B, PPP1R37, PPP2R2C, PPP3R1, PPP4R2, PPP4R3A, PPP6R2, PPTC7, PRCP, PRDX3, PRELID3B, PREP, PRIMA1, PRKAR1A, PRKCD, PRKCSH, PRKD3, PRP4K, PRPF40A, PRPF8, PRR5, PRRC1, PRRG4, PSIP1, PSMA4, PSMB6, PSMD5, PSMD9, PSME2, PTBP1, PTGFRN, PTK2, PTK2B, PTK7, PTOV1, PTPN13, PTPRF, PTPRK, PTPRM, PTPRS, PUM2, PURB, PXK, QARS1, R3HCC1, R3HDM2, RAB11B, RAB11FIP3, RAB11FIP5, RAB1B, RAB35, RAB3IL1, RAB4A, RAB5A, RABL6, RAD21, RAD23B, RAI1, RAI14, RAP2A, RAPGEF1, RAPGEFL1, RARG, RARS1, RARS2, RASSF8, RBFA, RBM27, RBM28, RBM33, RBM5, RBMS2, RC3H2, RECQL5, REEP3, RELL2, RETREG2, REV3L, REXO2, RFC1, RFXANK, RGS1, RHBDF1, RHOA, RHOBTB3, RHOT2, RILPL1, RILPL2, RIN1, RIOK3, RNASE4, RNF123, RNF126, RNF187, RPA2, RPL13A, RPL15, RPL27A, RPN1, RPRD1A, RPS12, RPS16, RPS17, RPS5, RPSA, RRAS, RRBP1, RREB1, RRP1, RRP36, RSL1D1, RSRC2, RTCB, RTF2, SAAL1, SACK1H, SAMD4A, SAMHD1, SAP18, SARAF, SARS2, SART1, SCAF11, SCAF4, SCAMP1, SCAMP3, SCAMP4, SCAP, SCARF2, SCRIB, SDC2, SDF4, SEC13, SEC16A, SEC22C, SEC31A, SEC61A1, SEC63, SEL1L, SELENOI, SELENOO, SELENOT, SEMA6C, SEPTIN11, SERINC1, SERPINB6, SERPINH1, SERTAD1, SERTAD2, SESN3, SETD1B, SETD2, SETD5, SF3A1, SF3A3, SF3B1, SF3B3, SFT2D1, SFT2D2, SGTA, SH2B1, SH3GL1, SHARPIN, SHB, SHPRH, SIK3, SIRT3, SLC1A5, SLC23A2, SLC25A10, SLC25A32, SLC25A38, SLC27A1, SLC30A9, SLC35B2, SLC39A1, SLC39A14, SLC39A3, SLC39A6, SLC39A9, SLC43A3, SLC4A2, SLC4A7, SLC7A8, SLC9A1, SLC9D1, SLIT2, SMAD4, SMARCA2, SMARCA4, SMARCA5, SMC4, SMC5, SMG1, SMG5, SMG7, SMIM14, SMIM20, SMPD1, SMPD4, SMTN, SMURF1, SNAPC2, SNAPIN, SNF8, SNRNP200, SNRPA1, SNUPN, SNX33, SNX5, SNX9, SOCS5, SON, SORBS3, SOS1, SOX13, SPARC, SPEN, SPHK1, SPINT1, SPINT2, SPNS1, SPPL2A, SPPL2B, SPPL3, SPRED2, SPSB1, SPTLC2, SQOR, SQSTM1, SRP14, SRP68, SRP72, SRPRA, SRRM2, SRSF3, SRSF5, SRSF6, SRSF9, SS18, SSR1, STAB1, STAM, STARD7, STAT3, STIM1, STK25, STK3, STK40, STRADA, STT3A, STX16, STXBP2, STXBP5, SUDS3, SUMO3, SUN1, SUN2, SUPT5H, SUPT6H, SUSD6, SYDE1, SYNE2, SYNGR1, SYNPO, SZRD1, SZT2, TAB2, TACC1, TAF10, TAF1D, TAF4, TAF5L, TAF7, TAGLN, TANC1, TAOK1, TARBP1, TATDN2, TBC1D10A, TBC1D10B, TBC1D15, TBC1D17, TBC1D22B, TBC1D5, TBC1D9B, TBL1XR1, TCERG1, TCF20, TCF3, TCF7L1, TCOF1, TCTA, TCTN3, TDP2, TEF, TEPSIN, TFCP2, TGFBR1, THADA, THAP4, THUMPD1, TIMM17A, TLE3, TM7SF2, TM9SF3, TM9SF4, TMCO4, TMED2, TMEM109, TMEM119, TMEM123, TMEM127, TMEM165, TMEM167B, TMEM175, TMEM181, TMEM183A, TMEM200B, TMEM245, TMEM259, TMEM43, TMEM60, TMEM63B, TMEM79, TMEM94, TMF1, TMPO, TMPRSS4, TNFRSF14, TNFRSF1B, TNIP1, TNIP2, TNPO3, TNRC6A, TNS1, TNS2, TOLLIP, TOMM20, TOMM22, TOMM40, TOMM70, TOP2B, TOR1A, TOR1AIP1, TPCN1, TPD52L2, TPM2, TPM3, TPR, TPRG1L, TRAF3IP2, TRAM1, TRAPPC11, TRAPPC9, TREH, TRIM14, TRIM2, TRIM29, TRIM3, TRIM33, TRIM44, TRIM5, TRIM56, TRIO, TRIP12, TRMT2A, TRMT61A, TRPV1, TSC1, TSEN54, TSPAN14, TSPYL1, TSR1, TSSC4, TTC22, TTC7A, TTI1, TUBA1B, TUT7, TWF2, TXNRD1, U2AF2, UBALD2, UBAP2, UBE2H, UBE2I, UBE2J1, UBE2K, UBE2O, UBE2V1, UBE2Z, UBE3C, UBFD1, UBR3, UBXN4, UBXN7, UCKL1, UNC45A, UNK, UNKL, UQCR11, UQCRC2, URGCP, USB1, USP1, USP15, USP16, USP31, USP5, UTP18, UTP6, UTRN, VAMP2, VAMP3, VASN, VAT1, VAV2, VAV3, VCF1, VEZT, VIM, VPS26C, VPS35L, VPS37C, VSIR, VWA1, WASHC4, WASL, WDFY1, WDR26, WDR33, WDR45B, WDR48, WDR81, WDR82, WIPF1, WLS, WNK1, WRAP73, XPO6, XRCC1, XYLT2, YIPF5, YLPM1, YPEL2, YWHAB, YWHAG, YWHAZ, ZBTB1, ZBTB17, ZBTB4, ZBTB47, ZC3H11A, ZC3H4, ZCCHC14, ZCCHC17, ZCCHC9, ZDHHC3, ZDHHC5, ZDHHC6, ZER1, ZFAND3, ZFP36L1, ZFP90, ZFP91, ZFYVE21, ZFYVE26, ZFYVE27, ZKSCAN1, ZMIZ1, ZNF202, ZNF207, ZNF212, ZNF24, ZNF335, ZNF358, ZNF362, ZNF395, ZNF444, ZNF507, ZNF512, ZNF512B, ZNF516, ZNF524, ZNF598, ZNF638, ZNF687, ZNF791, ZNF862, ZNF875, ZSWIM8, ZYX
Column: 41467_2020_20087_MOESM11_ESM.xlsx-Supplementary_Data_8B-MohammadiVg_VAGINA
Caption: S-LDSC. We determined that the non-coding annotations retained the bulk of the overall signals (**8**)  Supplementary Dataset 8

Paper: PMC7721881 (part 80 of 81)
